Source: Rummagene, which extracts columns of genes from supplementary tables. Genes are given as human symbols even where the study used another organism, and not in the table's order.

Genes (41): AR, ESR1, ESR2, ESRRA, ESRRG, HNF4A, NR0B1, NR1D1, NR1D2, NR1H2, NR1H3, NR1H4, NR1I2, NR2C1, NR2C2, NR2F1, NR2F2, NR2F6, NR3C1, NR3C2, NR4A1, NR4A2, NR4A3, NR5A1, NR5A2, NR6A1, PPARA, PPARD, PPARG, RARA, RARB, RARG, RORA, RORB, RORC, RXRA, RXRB, RXRG, THRA, THRB, VDR
Column: pone.0048266.s002.docx-0-NUCLEAR_RECEPTOR_1
Caption: of the 48 NRs where detected in each first trimester human fetal testis sample (**Table S2**)  List of the nuclear receptors expressed in the human fetal testis. All mRNA expressions were normalized on Actin β. The lowest mean ΔCt value refers to the highest expressed nuclear receptor.(DOCX)  Click here for additional data file

Paper: PMC3484128
